Paper: PMC11401797
Gene lists read by software from the paper's tables and supplementary files (Rummagene). Names were converted to human gene symbols, whatever the organism studied; row order is not kept.

Column: 44154_2024_182_MOESM1_ESM.docx-1-Gene
Genes (10): FADS2, MYH1, FBXO32, FADS1, MYH2, HMOX1, GCLC, MYH7, MYH4, NQO1
